Paper: PMC5341253
Source: Rummagene, which extracts columns of genes from supplementary tables. Genes are given as human symbols even where the study used another organism, and not in the table's order.

Column: oncotarget-07-83160.nxml--Neighboring_Genes
Caption: Out of the 74 GWAS-discovered variants, only **1**  Replicated GWAS-discovered variants in AMBER imputation dataLOC84931, GLI2TNP1, DIRC3DIRC3TERTEBF1DUSP4, LINC00589CDKN2B-AS1FGFR2LSP1MYEOV, CCND1STXBP4BABAM1ANKLE1LOC643714MDM4
Genes (8): LSP1, MDM4, ANKLE1, TERT, EBF1, STXBP4, BABAM1, FGFR2
